Paper: PMC5908229
Source: Rummagene, which extracts columns of genes from supplementary tables. Genes are given as human symbols even where the study used another organism, and not in the table's order.

Column: NIHMS941218-supplement-3.xlsx-TFs-Unnamed_1
Caption: DNA binding motifs were over represented in the promoters of each gene cluster set (**Table S2**)
Genes (105): ARHGEF7, ARNT, ASCL2, ATF1, ATF5, BCL6, BCL6B, BTD, CCT6A, CDKN2A, CRHR1, CSTA, CTCF, CTF1, E2F3, EBF1, EGR1, EGR4, ELF1, ELF2, ELK4, ESR1, ESRRA, ESRRB, ESRRG, FOXJ1, GFI1, GLI3, GTF2I, GUCY2D, HES1, HIC1, HNF4A, HSF1, HSF2, IKZF1, IRF1, ISL2, JDP2, KLF1, KLF11, KLF13, KLF15, KLF3, KLF4, KLF7, LEF1, MAF, MAZ, MTF1, MTNAP1, MZF1, NFE2L1, NR0B1, NR2C2, NR4A1, NR4A2, NR5A2, NR6A1, PATZ1, PIMREG, PLAG1, PLAGL1, PPARA, PPARG, PTEN, RARA, RFX1, RREB1, RUNX1, RUNX3, RXRA, SF1, SMAD3, SMAD4, SOAT1, SP1, SP2, SP3, SP4, SPZ1, SRF, STAT1, STAT4, STAT5A, STAT5B, TBX18, TCF3, TERF1, TFAP2A, TFAP4, TP53, TTK, VDR, VPS4B, WT1, ZBED6, ZBTB7B, ZFX, ZIC1, ZIC2, ZIC3, ZNF217, ZNF219, ZSCAN10

Column: NIHMS941218-supplement-3.xlsx-Cluster_I-Genes
Caption: DNA binding motifs were over represented in the promoters of each gene cluster set (**Table S2**)
Genes (26): ASCL2, CTF1, EBF1, ESRRA, ESRRG, FUT1, GTF2I, ISL2, KLF1, KLF3, KLF4, LEF1, MAF, MAZ, NR0B1, NR4A1, NR4A2, PLAG1, PTEN, RARA, RUNX1, RXRA, SOAT1, STAT1, STAT4, TTK
